Gene lists read by software from the paper's tables and supplementary files (Rummagene). Names were converted to human gene symbols, whatever the organism studied; row order is not kept.

Genes (5): BTLA CD80 CD86 KLRK1 NCR3
Column: fimmu-09-00658.nxml--
Caption: at the cytotoxic phenotype of γδ T cells of AML patients (after activation) (Table **3**)  γδ T cell phenotype of acute myeloid leukemia patients 48-hours after co-culture with IPP, IL-15 dendritic cells (DCs) or bothCD16NKG2DNKp30BTLAPD-1CD80CD86ΔMFI

Paper: PMC5902500
